Source: Rummagene, which extracts columns of genes from supplementary tables. Genes are given as human symbols even where the study used another organism, and not in the table's order.

Genes (257): LSM8, BUD13, THOC5, SRSF11, SRSF10, DDX5, POLR2L, PRPF19, PTBP1, PPIE, DHX8, UBL5, PLRG1, CLASRP, RBM8A, DNAJC8, PTBP3, SCAF1, SF3A3, PUF60, SNRPB, PRPF4, SART3, DDX39B, RBFOX2, BCAS2, SRRM1, EFTUD2, PCBP1, CSTF1, ZNF638, METTL3, DDX1, THRAP3, GTF2F1, PRPF39, SRSF2, THOC1, KHSRP, SLU7, RBM4B, HNRNPUL1, SRPK1, SNRPD3, HNRNPH1, SF3B3, SNU13, SMNDC1, THOC3, POLR2H, SRSF1, DDX41, RBM10, NCBP1, PRPF6, PPP4R2, RBMX, CRNKL1, HNRNPK, HNRNPA3, DDX17, CSTF2, SCAF11, NONO, DHX32, HNRNPD, PRPF3, YBX1, LSM2, SNRNP40, IVNS1ABP, SNRPA, ZRANB2, SART1, POLR2G, SUGP2, CWC27, PRP4K, SRPK2, SON, RBMXL1, RALY, SNW1, SNRPD1, CD2BP2, PPIH, DHX15, DDX47, PPP1R9B, POLR2B, PCF11, GEMIN6, SNRPE, HNRNPA0, METTL14, PRPF18, TRA2A, SF3B5, SUGP1, IWS1, SF1, RBM5, C1QBP, ESRP1, TARDBP, HNRNPU, CDC5L, CPSF3, HNRNPA1, TFIP11, PCBP2, POLR2I, PRPF40A, ZPR1, GTF2F2, SRSF9, CSTF3, PPIL3, CPSF2, LSM7, POLR2C, RTRAF, SRSF7, POLR2J, USP39, ISY1, EIF4A3, PABPC1, PHF5A, PTBP2, HNRNPH2, DDX46, MAGOHB, MBNL2, WBP11, DDX23, PNN, PPP2R1A, UPF3B, PPP1R8, WTAP, XAB2, LSM3, AKAP17A, POLR2E, HSPA8, SF3B4, PPWD1, SF3B6, LSM5, PPP2CA, SCAF8, DBR1, RRAGC, ZNF326, SREK1, PAPOLA, PABPN1, MPHOSPH10, MBNL1, SRRM2, SRSF6, SMC1A, DDX39A, HNRNPL, CWC22, CTNNBL1, SNRPD2, POLR2A, NSRP1, HNRNPH3, TRA2B, VIRMA, SAP18, PRPF38A, CDK12, HNRNPF, CCAR1, RBM25, CDC40, BUD31, SRSF5, CPSF1, PPIG, RBM17, DHX38, CLP1, GEMIN5, SF3A2, ACIN1, ALYREF, RBM39, U2AF2, RBM4, NCBP2, HNRNPC, RBM28, LSM6, TXNL4A, NUDT21, PQBP1, SNRPB2, SFPQ, THOC7, PPIL1, SNRNP200, CWC15, MTREX, SF3B1, ARL6IP4, SNRPA1, RTCB, SNRPC, THOC2, RNPS1, QKI, SF3B2, NOVA1, SF3A1, SNRNP70, RSRC1, POLR2D, CCAR2, SRSF3, PRPF31, NOL3, PRPF8, HNRNPR, SNRNP27, TSEN2, SYNCRIP, AQR, DHX9, HNRNPM, TTF2, CDK13, RBM15B, ZCCHC8, SRSF4, LGALS3, SUPT6H, FUS, ESS2, SYF2, FRG1, LSM1, RBM22, DCPS, CPSF7, DHX16, HNRNPA2B1, LUC7L3, CACTIN, LSM4, PRPF38B, CASC3, THOC6
Column: CTM2-12-e759-s002.xlsx-GOBP_RNA_splicing-Protein_name
Caption: of which 1596 proteins were DE after applying a LFC cut‐off of ±0.5 (Table **S3**)  Supporting Information  Click here for additional data file

Genes (12): PRPF31, SF3B1, HSPB1, LAMP1, SRSF2, GAPDH, MAP1LC3B, ACTB, HSPA4L, HSPA2, ATG5, RLBP1
Column: CTM2-12-e759-s008.docx-0-Antibody
Caption: the membranes were incubated overnight at 4°C with primary antibodies in blocking buffer (Table **S1**)  Supporting Information  Click here for additional data file

Genes (930): BDH2, PTPRS, AGL, NAPA, FARSA, PRCP, CCT6A, ARPC5, HMGN1, TSFM, MRPL49, EIF3D, SLC12A4, RBM39, MAGT1, RRBP1, ANXA6, CNTNAP1, SGSH, NSFL1C, PPP2CB, NUMA1, ECH1, TMEM205, G3BP2, EGFR, SF3B1, NUP93, RER1, SYNE2, TIMM13, RBPMS, CCDC47, USP39, TMX1, NHERF1, DAP3, CHMP3, SERBP1, ERP44, GOSR2, AGRN, LRRC47, ERLIN2, GLYR1, LAMA5, HEXA, KHDRBS1, SPECC1, PPP1R12B, RBM4, LRP1, STX16, SF3A1, SET, TGFBI, PSMD2, PAFAH1B2, CALD1, SCAMP1, UACA, HMGB3, EFEMP2, ARHGAP1, PARK7, SBDS, THOC7, TSLIG3A, TRPV4, PROS1, CALR, COPS3, ACOT8, CLTA, AP2A1, GDF15, ANP32B, SSR1, IARS2, PPP1CC, PFDN2, SDCBP, NEDD4L, GPM6A, SMARCD2, NANS, GLUD1, PUF60, DLG1, SCARB2, TRAM1, MAPK1, PURB, EIF4H, PON2, LONP1, PRDX4, FMR1, TIMM9, PKM, RNASET2, PAWR, VAT1, PACSIN2, H1-5, TMED1, DMD, TPI1, MET, HTRA2, HDDC2, TRA2A, SUB1, ARPC3, PCBP2, MTCH2, SLTM, ANK3, MLEC, VDAC2, TPT1, MYH14, CHMP4B, GBE1, PSMA5, APMAP, SON, VPS45, CLPB, DLD, SPTBN1, LACTB2, EIF3B, JUP, DLST, CREB1, GANAB, DPP7, NUP210, OCIAD1, SNAPIN, NOLC1, ILF2, ARCN1, GLRX5, WARS1, DTNA, DNAJB11, EFTUD2, POLR2C, SND1, STOML2, DHRS4, WDFY1, NPTN, CTSC, SNTB1, EEF1B2, PARP4, ACIN1, PCCB, SNRPB2, DCAKD, IDH2, PTK7, RPS26, CRYZ, LAMC1, SYNPO, ETFB, ZFPL1, DHX15, MRPL28, NDUFS8, HM13, TIMM44, UNC13D, CCDC90B, SUN1, MYH10, FLNB, PABPC1, MYBBP1A, PSMC4, AP3B1, ITGB4, DNAJA1, PDLIM1, RALA, SLIT3, POFUT2, NDUFAF7, EIF2S2, TRMT10C, EEA1, LMNB2, GMPR2, RAD21, ANP32A, DDX46, PNPLA6, PGD, NDUFV2, SRC, SYNJ2BP, PECR, CHMP1B, CPSF3, NDUFA10, TECR, EEF2, PEX14, CCT2, ALDOC, PHGDH, LAP3, SPTAN1, TMED7, PTBP1, HMGCL, SNW1, RCL1, NACA, TRIM28, RAD50, STXBP2, AKR7A2, FBLN2, IKBIP, CPT2, U2SURP, UQCRFS1, LSM6, DDRGK1, PITRM1, UQCRC1, NRP2, CALU, TOP2B, UTRN, PSMA4, BANF1, UFL1, ATP6V1B2, BYSL, CTNNBL1, EXOSC5, TJP1, STIP1, KTN1, DDX6, BRIX1, ACBD5, CGNL1, GLG1, PRPS2, ATAD1, TOP1, CLIP1, SHMT2, EIF6, MTIF3, WBP11, FBN2, DERA, MRPS23, GALNT10, RPS28, PDIA5, BLOC1S2, PRKDC, COL4A2, PDK1, ATAD3A, NCBP1, BCL2L1, SRP54, HSP90AB1, CDC5L, KPNA1, SF3B2, PDS5B, G3BP1, CDH1, AARS2, EEF1G, SLC7A5, MTA1, PTGFRN, SRSF2, DNAJB12, THRAP3, DTD1, SEC63, CMPK1, SPATA20, SRRT, PSMA2, HMGB1, PML, RCN2, DHRS13, AUH, PLBD1, BRD2, ALDH2, DSG2, ALDOA, ABHD14B, CNPY4, CTNND1, GOLIM4, COPS2, FBN1, ALDH1B1, GOLGA2, UBQLN4, PPHLN1, MRPS15, SF3A3, GCC2, SDC2, CDC37, HSPA5, RPA3, RPA2, MTPAP, DDAH1, RRP15, WDR5, DHX9, WASF2, SF3B4, HSPA9, RPF2, HSPD1, ATP6V0D1, HOOK1, LETM1, ADD3, ACTR1A, NDUFV1, PSMD6, MATR3, PITPNA, CS, MTHFD1, GRIPAP1, CBR1, NUCB1, MYRIP, DHX30, ALDH1A3, TPR, MAN2B1, ACAD9, PHPT1, STX4, VTI1B, EMC2, PICALM, SLC3A2, PSAP, RPS21, PSMD12, ATP2A2, RUVBL2, EIF2S3, VPS35, PDIA3, GUK1, RMND1, MRPL38, SSRP1, ITGA6, WARS2, WFS1, UBXN4, TMOD3, MACF1, ARL3, IDH3G, HSPB8, SNX2, SAFB, MYOF, MAN2A1, FUBP1, MOCS1, NDUFS2, CACYBP, P4HTM, ACSF2, PSMB5, C4A, SRSF9, H6PD, CLIP2, PTPRF, NRAS, PRP4K, SCFD1, CANX, PDIA6, ERLIN1, CBX5, GNA13, SURF4, TUSC3, POLDIP3, NDUFS3, ARPC4, SUCLG2, ACP2, NUDC, KLC1, CORO1C, OSBPL8, SULT1A1, ATP6AP1, SAFB2, TINAGL1, MAPK3, FYCO1, PI4KA, STX6, MIA3, LAMTOR3, UPF1, PSMC6, LMNB1, SLC39A7, TSLIG3B, CAPN2, MPHOSPH6, PTGDS, NAP1L4, RAB32, DCXR, LRRC1, GNPDA1, HSPA4, PKP2, PIP4K2A, GRHPR, RRS1, HOMER2, FH, MPST, GOLGB1, HMGA1, FLOT2, FARP1, DHRS7, KARS1, PSMD11, DNAJC3, NOC2L, CHMP2B, EMC8, HMG20A, SEC62, GCC1, PABPN1, ABI1, SNAP29, PRPF6, TCP1, SYNM, USP7, GLB1, HIP1R, NOP56, PSMA7, LAMP2, RMDN3, PTP4A3, LUC7L2, VAMP7, LAMB1, SKP1, LMAN2L, HSP90B1, TFAM, MRPL3, TFG, GOSR1, GCDH, P4HA2, P4HB, TEX10, CYP27A1, COX6B1, BLVRB, FLOT1, TIMCC, ETHE1, CLINT1, CTNNB1, NME2, ETFDH, AIFM1, KHSRP, MAD1L1, AIP, MRPL12, HSD17B8, RAI14, PRKAG1, ACOX1, PLXNB1, PRKAR2A, RFC5, LIPG, PRDX6, GET3, SLC4A4, GNAZ, NUCLEOLIN, GNAI2, RTN4, DNASE2, ATAD3B, ESYT1, IDH3B, PSPC1, OXCT1, SSB, RPRD1B, ACTN4, AFG3L2, EPB41L1, PPP1R12C, SCARB1, CALM1, CMAS, NDUFS1, FAM169A, SMC3, SART1, STIM1, PLD3, SF3A2, GOLGA4, PI4K2A, CCT8, TEX264, CAPZA2, PAFAH1B3, SP100, DTYMK, LRPPRC, TCOF1, CETN2, FBLN5, HOMER3, SRRM1, BPHL, SNX5, ACOT13, PRDX5, PDIA4, MCCC2, MTDH, CTNNAL1, RPRD1A, MRPS26, NDUFA7, BCLAF1, FYTTD1, STX3, PPL, ALDH5A1, PSMD14, MRPL1, PPP1R9B, SUPT16H, PHC2, CCDC6, SPTBN2, PHYH, AP2B1, ATP6V0A1, CA5B, PPP1CB, CRTAP, XRCC6, STX8, RNF13, FBXO2, HDLBP, TACC1, CCT3, SYNCRIP, HSDL2, IQGAP1, HKDC1, TLN1, ACADVL, FKBP3, SF3B5, ARL8A, EIF4E, TMPO, PHB1, OTUB1, YKT6, DDX39B, PA2G4, SART3, CCT5, CHP1, GYS1, MYH9, SPARC, CAPNS1, KIF5B, ECI2, NSF, SLC16A3, BIN3, PIN1, DUT, DEK, ABHD12, TKT, CAMK2D, PTGES2, NARS1, SUN2, MRPL10, MOGS, C3, SLC2A1, ARPC2, DLAT, MYADM, CCT7, BTF3, ALDH1A1, PLS3, KRT19, VPS29, TMX4, ACADS, ENPP4, RPN2, PDK2, MAP4, GPR143, SMARCA2, PSMD10, ARPC5L, SRSF10, RPRD2, MYH11, MAP1B, BAG2, ACAA2, HACL2, CAPRIN1, PMPCB, RAE1, ABCA2, ATP6V1A, NAT10, HSD17B4, VDAC1, SERPINH1, NAP1L1, CAT, CTBP1, CDK5RAP3, ADSS1, PLOD2, DDB1, ACADSB, SUCLA2, SRP68, AHCY, PPFIA1, P4HA1, DBN1, TMEM192, OPA1, ROGDI, SCP2, XRCC5, CHD4, FAHD2A, AHCYL2, CTSA, LGALS3BP, CLTC, LAMB2, SMC1A, ELAVL1, TRIOBP, PRPF8, SNRNP200, MAPRE1, PRPH, GAA, TLN2, PFKP, DRG1, VAMP5, PRPF31, PRPF40A, GLUL, NDE1, NMNAT1, YEATS4, PNN, HSPA1A, SEC23A, GOLGA3, PKP4, VAT1L, CASK, PDAP1, DSP, NCSTN, MCCC1, RUVBL1, PRKCSH, TXLNA, AKR1A1, EIF2AK2, U2AF2, NME1, ASPH, PDGFRB, GCAT, BCL2L13, TRAP1, FLNA, CDC42BPB, HEXB, TCERG1, MGST1, PDK3, RCN1, FKBP8, EPS15L1, NOP58, DYNC1I2, HOOK3, SRP72, CAPN1, STXBP1, BACC1, CHMP4A, STX12, PLCD3, NDUFB10, HVCN1, NXF1, CSTF2, PRKRA, FASN, NSDHL, CDKN2AIP, PSMC1, PARP1, ATIC, ABHD10, RANGAP1, ACAT1, SUGP2, LMOD1, SH3GL1, HMGB2, NUCB2, ALDH4A1, EPN1, DHRS3, SMARCC2, SF1, ACSL1, CARS2, DHCR7, CDC50A, BCAM, GSTM2, DDX42, AGPS, AIMP2, ADAR, HADH, CHMP2A, STT3B, NUDT21, NUDT16, LMAN1, SNX1, PDCD4, GTF2I, CCDC51, PLEC, ATP6V1C1, WDR1, NDUFAF2, PSMA1, CLIC6, ASAH1, TRIP11, ALDH9A1, HYOU1, RALB, CAPZB, PSMC2, NEU1, IMMT, PMEL, NUDT16L1, ABHD11, SMARCC1, STX18, PPP1CA, PYGB, IVD, TPRN, ALAD, RPSA, PGRMC1, API5, MYEF2, EBNA1BP2, CNP, RSL1D1, HSP90AA1, UBTF, OAT, UBA1, PGAM1, ABCD3, GSN, PSMC3, DDOST, DDX1, TOM1, MDH1, HSPB1, ANP32E, CA14, MRPL47, TXNDC5, TAMM41, MRPL39, DIABLO, CROCC, PSMB3, CHMP1A, MPRIP, BRK1, PDHB, NID2, CKAP5, SRSF11, MRPL4, POR, GLO1, PELP1, SARNP, HNRNPM, SDF4, EEF1E1, SLMAP, IDH1, SEL1L, GGH, PLOD3, PPA1, TACO1, NUP62, MSN, TMEM201, CBR4, MRPL15, CTTN, SERPINF1, DARS1, ELN, WDR43, ACO2, VCL, HLA-A, PLXNB2, PPP1R12A, CDH2, TSG101, NIPSNAP1, LIN7A, CCT4, LDHB, SRRM2, UCHL1, CYC1, CNPY3, TAPBP, GPI, ADD1, SMARCA5, EIF4G2, PFKL, RPL5, PTCD3, DCTN1, DYNC1H1, RBM25, CTNNA1, SLC25A12, PSMB2, NPC1, PLOD1, TARDBP, KPNA3, OGDH, ALDH6A1, MMP14, MMAB, BASP1, TOLLIP, MIA2, IK, RRAS2, TFRC, RANBP1, RPN1
Column: CTM2-12-e759-s007.xlsx-RPE_insoluble_proteins_cutoff_1-Protein_name
Caption: were DE in patient RP11‐RPE cells (LFC cut‐off value of 1) (Figure 5A, Table **S4**)  Supporting Information  Click here for additional data file

Paper: PMC8926896
